Paper: PMC13624378
Source: Rummagene, which extracts columns of genes from supplementary tables. Genes are given as human symbols even where the study used another organism, and not in the table's order.

Column: ACEL-25-e70738-s001.docx-4-Target_name
Genes (37): ADIPOQ ATP8A2 C14orf39 CFD CHAD CKM DAO ECEL1 ERO1A GLYATL2 HSPB3 LCN6 LMOD2 LSAMP MB MYH6 MYOM2 NPPA NRAP PI16 PITX2 PLPPR4 PMP2 RAB3B RELN RUNDC3A SCN7A SEL1L2 SELP SEMA3G SERPIND1 SPMIP5 TECRL TNNI3 TNNT2 UNC79 USH2A

Column: ACEL-25-e70738-s001.docx-4-Target_name_1
Genes (31): ATP10B CERS1 CRABP1 DCANP1 DSG1 EBF2 EXOC3L1 FOXI2 GGT1 GRIN2B HSD11B2 KIF26A LHX6 MAG MYZAP PAPLN PLIN4 PRRG3 PTPN5 PTPRH RD3L SCARA5 SLC26A5 SLC7A10 SLC7A14 SLCO1B1 SLCO6A1 SPIB TCF15 TTYH1 VSTM5
